Paper: PMC10991825
Source: Rummagene, which extracts columns of genes from supplementary tables. Genes are given as human symbols even where the study used another organism, and not in the table's order.

Column: ftox-06-1368320.nxml-TABLE_1-Pathway
Genes (15): VEGFA, CDK4, ACSL1, HSPD1, EXOSC5, MCM7, WDR43, TOMM70, FABP1, HSPE1, EEF2, IFIT1, CYP4A22, PSAT1, ACOX1

Column: Table1.XLSX-Significant_pathways-Top_5_most_sensitive_genes
Genes (18): IFIT1, FABP1, C1QBP, ACSL1, ECH1, HSPE1, WDR43, HSPD1, EEF2, MCM7, TUBB2A, PSAT1, CYP4A22, TOMM70, CDK4, ACOX1, EXOSC5, VEGFA

Column: Table1.XLSX-Most_sensitive_pathway-FATTY_ACID_METABOLISM_-_D10
Genes (54): CBR1, GABARAPL1, ACADM, HSP90AA1, LDHA, PPARA, NSDHL, APEX1, BPHL, ECH1, HMGCS2, FASN, GSTZ1, ACADL, CYP4A11, MAOA, OSTC, ACSL1, ADSL, UBE2L6, ACAT2, GLUL, ALDH3A2, ALDOA, PSME1, DLD, ACSL5, ENO2, G0S2, ACADVL, MDH1, PDHB, IDI1, ALDH9A1, HMGCS1, EPHX1, ACAA1, UGDH, ECI1, CBR3, FABP1, SUCLA2, HSD17B10, MDH2, CA2, CEL, MIF, ACOX1, FMO1, ME1, HADH, HSD17B11, CYP4A22, PCBD1

Column: Table1.XLSX-MYC_v1_and_v2-MYC_Targets_V1
Genes (82): RNPS1, HPRT1, HDAC2, SNRPG, ILF2, PSMA1, DHX15, MCM2, NME1, RRM1, PSMD3, EIF2S2, NOLC1, NHP2, PSMB3, DEK, CCT5, SRSF7, ETF1, PSMC6, EEF1B2, RPL22, LSM2, COPS5, PCNA, TYMS, TOMM70, MYC, SRSF2, CYC1, ACP1, C1QBP, PSMA4, CCT7, USP1, RPS3, CDC20, SNRPA, HSPD1, RPLP0, G3BP1, CTPS1, RAN, POLE3, VDAC1, SRSF1, PSMA7, TFDP1, PWP1, SNRPD3, HSPE1, MCM7, HSP90AB1, EIF2S1, RPL6, CDK2, MCM4, RPS5, MAD2L1, CANX, RPS2, EIF3D, NOP56, PPIA, APEX1, RPS6, EIF1AX, CDC45, RFC4, RPS10, PSMD14, PSMD8, SMARCC1, VBP1, SSB, FBL, PGK1, NCBP2, SRM, PRDX3, LDHA, CDK4

Column: Table1.XLSX-MYC_v1_and_v2-MYC_Targets_V2
Genes (16): MCM4, TMEM97, NOP56, WDR43, GRWD1, RRP12, SUPV3L1, HSPE1, PLK1, EXOSC5, SRM, MYC, NOLC1, CDK4, PUS1, HSPD1

Column: Table1.XLSX-Unfolded_Protein_Responses-Unfolded_Protein_Response
Genes (48): EIF4EBP1, SHC1, XBP1, ERO1A, SSR1, TUBB2A, PSAT1, NOP56, PDIA5, NOLC1, DDX10, IGFBP1, DNAJB9, SEC11A, BANF1, WFS1, SLC1A4, HYOU1, SLC7A5, VEGFA, CHAC1, ATF3, PAIP1, YWHAZ, NHP2, ATF4, POP4, ATF6, CCL2, EXOSC5, EIF2S1, WIPI1, HSP90B1, EEF2, EXOSC4, CKS1B, CALR, IFIT1, LSM1, CEBPB, EIF4G1, HSPA5, NFYB, EDEM1, DDIT4, HERPUD1, CNOT4, MTHFD2

Column: Table1.XLSX-Cholesterol_Homeostasis-Cholesterol_Homeostasis
Genes (29): PLSCR1, DHCR7, HMGCS1, NFIL3, CLU, ANXA5, ACAT2, PMVK, ECH1, MAL2, NSDHL, FDFT1, LSS, CYP51A1, FASN, IDI1, EBP, HMGCR, TMEM97, GSTM2, GNAI1, LGMN, PPARG, ATF5, CTNNB1, LDLR, ALDOC, TRIB3, ATF3

Column: Table1.XLSX-Oxidative_Phosphorylation-Oxidative_Phosphorylation
Genes (58): UQCRQ, CYCS, COX6B1, GPI, ETFA, NNT, HSD17B10, CS, ACADVL, PDHX, VDAC1, SLC25A5, PDHB, PRDX3, POR, ATP1B1, SDHB, ATP6AP1, ETFB, IDH3A, OXA1L, SLC25A4, CASP7, MDH2, DECR1, NDUFB3, SLC25A6, TIMM9, ATP6V1D, NDUFV2, SUPV3L1, ECH1, DLD, ALAS1, CYC1, VDAC2, ACADM, GLUD1, TOMM70, UQCRC1, LDHA, GPX4, BAX, ATP6V0E1, ATP6V1F, MAOB, SUCLA2, NDUFA1, MRPL15, ACAA1, AIFM1, MDH1, COXFA4, COX8A, UQCRFS1, ECI1, HADHA, ATP6V0B
